Paper: PMC8734245 (part 1 of 2)
Source: Rummagene, which extracts columns of genes from supplementary tables. Genes are given as human symbols even where the study used another organism, and not in the table's order.

Column: 12967_2021_3204_MOESM3_ESM.xlsx-Table_S3-Gene_symbol; 12967_2021_3204_MOESM3_ESM.xlsx-Table_S3-geneSymbol
Caption: KEGG pathway analysis was performed to determine the possible functions of the 1**3**  Additional file 3: Table S3. WGCNA results of the 1970 DEGs
Genes (1954): SKA3, CDC42EP3, LY9, SLC45A3, KCNA3, CBX7, PIF1, FOXO4, GABRG3, TRIM7, RAC3, CSPG4, TIPE2, RAB4A, ATP2B2, DACT2, MANEAL, PDE8B, HTN1, LRRC2, HBEGF, UGT2B10, HS6ST3, SIGLEC15, KRT16, SERPINB1, PTGS1, ALDH6A1, AOX1, RHCG, CDCA2, TRIM35, SBSN, CLCNKA, PITX1, HMGB3, CYP2J2, ABHD11, P4HA1, COL16A1, DUSP4, GNA14, FAM124A, HSD11B2, MIA2, MEAK7, HS6ST2, TCEAL6, IL17RE, STIM1, CSN1S1, CYP4F8, RPH3A, CSRNP3, LRG1, SLC15A2, FAM110D, ZG16B, MAGEA12, TACC2, SEMA3F, MELK, ADIRF, RALGDS, TEDC2, BARX2, OLFML3, BEND6, MTUS2, CABP1, HOXA3, RALGPS1, IGBP1, TMCO5A, ADAMTS14, SMO, HMCN2, NXPE2, SOX11, GPR15, ALDH18A1, RBM20, NDRG1, CLCN4, GCNT3, INTS6L, LGR6, ZNF556, ITGA10, PPEF1, CDKN3, CLDN18, FXYD6, IGFL2, MXRA5, PTGER3, FN1, DPYD, SLC16A1, JPH4, F7, MYO16, MLYCD, SALL3, PIMREG, NUBPL, RTEL1, CKAP2L, LYPD3, KLF4, ABCC6, SLC44A4, E2F2, TOP2A, CD1A, CCT3, DHCR24, P2RX2, HS3ST3B1, CDCA3, CDKN2A, PON2, EPHB4, ZNF250, SLC5A6, FOXQ1, IGDCC3, BBOF1, C20orf144, PGAP4, COBLL1, PSORS1C2, TTLL4, AADAT, FOSB, KRT1, MBNL3, HSF2BP, TPBGL, CFAP263, SERPINA1, AJUBA, PRPH, UBA5, EIF4B, DAB1, CPA4, ARHGAP39, FGL1, EIF2B3, GNPTAB, SULT1E1, LTBP1, TGFBR3, PPM1L, GPD1, ZNF707, PTPRZ1, GRAMD1C, APBA2, CFAP74, C9orf50, ACOT7, PLEKHH1, GDPD5, COL28A1, DIPK1C, XK, ANGPT2, SPCS3, FLVCR2, CELSR3, ESPL1, LRRTM1, CLIC3, FCGR3B, PRB4, STAC2, NT5C2, MCM4, FAAP24, MKNK2, SPEF1, PADI3, TK1, TRAIP, HMGCS2, OTOF, MICU3, COL11A1, TIMP4, RORC, MARCKSL1, B3GNT8, CADM2, CPNE6, MTARC2, SLC35G1, C1QTNF9, DEPDC1, ARHGEF19, BLM, TPD52L1, UGT2B15, LRP8, GLMP, IVL, MACO1, STK33, SLCO1A2, ERBB4, KCNQ1, RNASE8, CHPT1, TRAK1, OLFM2, HBA2, DRC10, SOBP, MXI1, PCP4, MAST4, GPX2, PRB1, HTN3, LRRC15, TSNAXIP1, PDE7B, PLCH1, CLDN10, FZD8, KLK1, TLR6, PREX2, MST1R, LRP2, HDAC9, TMEM150C, PGCKA1, DUSP1, MMP1, LINGO2, LGALS7B, CCDC169, ABCA6, UGT2B11, SIGLEC12, FSIP1, USP6, LMX1B, HES2, FER1L5, RNF183, PKIB, FDCSP, KLK4, TAB2, CORO7-PAM16, MYRIP, PLPBP, GPR19, ZNF681, APIP, PDGFRA, COG3, FNDC5, CSTA, MRAP, ANKRD33B, CGNL1, KLF9, ENHO, KPNA2, TFPI2, EPHX2, EPS8L1, GINS1, MLIP, RSPO3, SECISBP2L, TNFRSF19, WNK4, PLA2R1, SULT1A2, DNAH11, MCOLN3, ITGA11, GPRC5B, MAD2L1, RPGRIP1L, TSHZ2, SEC11C, NOAZFP, ZNF726, ERN1, FKBP10, MANSC1, SLFN13, STXBP6, SYNDIG1, WDR72, DNAAF11, C6, HOXC4, SEC14L2, IL11, DMD, DYNLT2B, TMCO6, KL, SIM2, MTMR11, FMO5, SLC7A8, DENND3, TMEM71, EHMT2, PCSK9, GNE, ADAMTSL5, BIRC5, ACSL3, TCN1, FHL1, TNS1, SYCP2, TMT1A, SPINK8, PENK, ALDH3A2, ANTXR1, C11orf96, PACS1, SLC2A10, ANAPC16, SCRIB, FHAD1, CENPF, GREM2, CXCL2, LY6E, FUT8, H2BC7, CPSF6, DNASE1L2, COMP, KIF26B, PIK3AP1, KIF3C, DCD, NDST2, SLC22A10, ELFN1, FXYD4, ABLIM1, SLC16A14, AMIGO1, CFAP73, SNORC, DPP10, PRELID3A, RGS20, PLIN5, MCM2, MKI67, HR, SLC13A2, NUF2, CEP85L, PRKCH, STRA6, JCHAIN, RNF128, KIFC2, RILPL2, DHCR7, SPAG5, CLCN3, LRP4, CFI, CERS1, TXNIP, AGR2, UBE2J1, SULF1, SLC23A1, BPIFB3, MT1A, TMEM52B, STC2, HFM1, CDCA5, ANO1, MAN2A2, EGF, TCEAL7, AGFG2, SNX24, MIS18A, TP53I11, ENOX1, TMPRSS2, COX6A2, LYPD6B, PC, ANGPTL1, FGFR4, LCT, PABPC4L, CDCA4, ADAMTS7, TMEM88, C14orf180, GTPBP4, C17orf107, SSC4D, MCFD2, HS3ST6, SLC9A4, TRARG1, MFSD2A, FIGNL2, GRM4, LRRC37A3, CFD, ABCA4, DIAPH2, CDC25B, IL6, CLEC5A, NGEF, ANXA4, ALDH9A1, HOXC8, G0S2, RASSF5, CCDC8, SLC52A1, TMX4, PGA4, ERICH3, ARHGEF28, RIPPLY3, SLC2A4, DUSP26, CACNB2, PRB2, HAPLN1, NPHS1, KCTD15, AMY1C, HHIPL2, DPYSL4, ESPN, NR4A1, LVRN, F2R, ADORA2B, JAM2, HBB, PER3, ARVCF, ATP6V1C2, VAV3, TTC6, HBA1, CSAG3, SACK1D, SMIM24, ARHGEF37, GPAM, CRABP2, ATRNL1, POC1A, CCNB2, VGF, KREMEN1, VWF, SPOCK1, SEPTIN5, MMP11, RARG, CALML3, RASD1, CEACAM1, ARID3C, RIBC2, JUN, PMEPA1, AK4, ITPRID2, SHISA4, AURKA, PGK1, AMACR, PNLDC1, FAXC, PYCR3, MLXIPL, ENO2, KIF24, PLK1, RHPN1, KIF5C, NAGS, RERGL, MMP10, RXFP3, BHLHE22, AP4M1, FADS1, XRCC2, ANKRD30B, NR4A2, ANO8, IL22RA1, ANTXR2, FANCE, KBTBD12, FAM3B, COL17A1, KCNJ3, AMY1A, SEPTIN3, CNTN5, LAMC2, FAM135B, MTARC1, PRR27, ANK2, NEFH, RSRP1, PINK1, TBX4, CCN6, SMIM10L1, HPSE2, JUNB, ACKR4, APOLD1, ALDH1L1, ADH1B, CENPA, HOXD10, HOXD9, NXPE1, CCDC60, NKAPL, ENPP4, DPP4, WDR31, REEP6, ACVR1B, PTCH2, SLC38A1, BSND, GOLT1A, LIG1, ADAMTS18, ENPP6, ACBD7, PLCB1, CSTB, CCL28, A2ML1, PSORS1C1, DLX1, CDH13, C1QL1, CRHR1, PITPNM3, CAT, CPT1A, DONSON, RPP25, SIX2, EDARADD, XPO5, SNAI2, ESR2, RSPO4, CIDEA, HILPDA, PKDCC, ARL9, SNTB1, CLU, CCNE1, PDE2A, GRP, MUC15, MPO, HOMER2, GABARAPL1, SP6, ZNF827, RUMY4, TREM2, CTH, CYP2W1, EYA1, TSPAN18, SERPINA5, CCDC68, DNAH7, CCL21, RCOR2, KCND1, CXCR2, GP2, ANLN, SLC20A2, NOS1, MRGPRE, HOXC11, RRP1, CHST3, GOLM1, PKM, RAPGEF3, LEP, ZNF536, PDE3A, APP, LIFR, MFSD6L, LCAT, RAET1L, ATP1A1, CNTNAP2, CXCL13, SMAD6, PSRC1, RNF13, DNASE2B, CCDC28A, USP5, ORM2, KIRREL2, CENPU, KYNU, PANK1, KRT86, SRC, FKBP7, SCT, SHMT1, COL21A1, LPO, MT3, EMP2, KIF23, LNX1, LZTS3, BOP1, CNKSR2, XKR4, FURIN, ADGRE5, FRMD1, GNG7, NUDT1, CA4, FXYD2, CARD9, RGN, CHRNA5, ACADS, SLITRK6, COL13A1, SIX6, SCGB1A1, GSDME, CA3, C11orf16, APLN, ZWINT, HERPUD1, SOAT1, PCYT1B, WDR4, ZNF793, TNFAIP2, AMH, TNFRSF17, PARD6G, ADIPOQ, PIK3C2G, PRXL2B, SDC1, SLC25A34, PAPSS2, CCDC3, NOTUM, DOC2A, LILRA4, FNDC1, RASL11B, PACC1, TFAP2B, LRRC56, PRR4, ADRB1, FCN1, KRT14, EFR3B, ISM1, CXCL3, ASPM, DLX5, CFTR, PFKFB4, COCH, SPATS2L, DDA1, TAC1, RAP1GAP, VWA5B2, NAB2, DLX4, PSD3, SLCO4C1, ARL11, IQANK1, SLC39A4, EEF1AKMT3, LXN, KLK15, ACVRL1, ADORA1, MACROH2A2, MPV17L, ZYG11A, SCML2, SAMD1, TMEM79, TMEM72, RAMP1, MYOM3, INPP5D, MINAR1, HSD17B6, ALDH3B2, COX6B2, EXT1, CCDC30, RALYL, EDNRB, B4GALNT4, LBP, PDK4, EPYC, ZNF396, PDE1A, LDLRAD1, BIRC3, CDC25C, ITGA3, KIAA0040, PHF21B, NQO1, SMG9, EFNA4, SUSD2, GGT1, PXDN, ITPKB, SIK2, VCAN, TLL2, CDC25A, PKHD1, B3GAT1, TRIM6, NRIP3, EFHD1, FAM107A, RIMBP2, RAB9B, EHF, ARHGAP40, PHLPP1, COL10A1, KIF13B, SLC9A1, SERPINH1, FSCN1, ACAN, CHCHD10, KIAA1549L, SH3BP4, CCDC150, SYPL2, CIDEC, ACSS2, CEP55, GRAMD2A, PAFAH1B3, PCGF2, RERG, PLCB4, EPHA2, CST1, CARD10, ADGRV1, MAGEA6, ACTL8, ZNF675, TMEM213, MYOM1, NUDT7, DEPDC7, GPR137C, ZNF98, PRSS33, ATF4, MSRA, DAGLA, SLC5A5, ZNF492, SPIRE2, ADARB2, MAOB, FCGR1A, PI16, NIPSNAP2, SLC37A2, RORB, CSRNP1, IGDCC4, SYT9, PVALB, HOXC9, TROAP, FIGN, DLX3, GPSM2, PRKN, EGR1, TXNDC5, SCRG1, FABP7, FABP6, DHDDS, CCDC110, RHOV, SLC35F2, ARPC5, GSTA2, AP1S1, CD44, SPDYE3, ITGA7, ADCY9, PRH2, JPT1, OTUD7A, PLPP5, LMOD3, SFXN2, DACH1, DNER, CDC45, SLC24A2, CAPN8, SORCS1, DLX6, FGL2, CILP2, GM2A, B4GALNT2, MLKL, NKD1, CYP39A1, SORL1, ANKRD44, GPATCH2, SEC23B, BEND7, INPP5J, ATP2A3, EPHB3, GPR146, RGS4, KRT15, GLI2, PRAME, ORC1, RCC1, FAM3D, ATP1B1, AMPH, CD5, ABCA9, PCLAF, BST2, KCNJ15, KRT78, KCNIP2, SEC14L1, GPR158, TRIM46, SLIT2, ZNF655, PAX9, PABPC1, SLC44A2, OGDHL, COL23A1, ZNF365, PCDH7, HOXC6, LPA, DDIT4L, VSIG10L, BAX, H6PD, SERP1, DLX2, PDCD4, SRD5A1, CLCNKB, FASN, SAPCD2, SOX17, TDO2, SMCO4, FAXDC2, TTK, S100A7, FAHD2A, NDFIP1, RMI2, KRT6C, NR1D2, REPS2, NKAIN3, ARG2, ZNF497, DEPTOR, COL5A1, ATG9B, PRR15, ANKRD13B, COL27A1, MYOT, USH1G, FUT3, PFKP, TNNI1, ASPG, CAPN9, FAM241A, COL5A2, FAM227A, PLXDC2, PLXDC1, CACNA1C, PGPEP1, ZDHHC11B, RRAGD, DENND6B, APOF, NPW, KIF11, DLGAP5, IGSF1, NUCB2, GRIN2C, FBXL2, ANGPT1, PGR, RTN3, CERS6, CD300LG, LY6D, PCK1, DDC, BUB1B, C1QTNF1, BYSL, ZNF395, SLC52A2, FAM111B, SULT2B1, FGFR3, CSMD2, NRIP2, PLCXD2, ERCC6L, OBSCN, CUX2, MUC1, SEMA3G, BAMBI, GREM1, ACADL, CYP27B1, CKS2, IL19, GPNMB, PRUNE2, CFAP96, NUAK2, KIF18B, HAS1, GKAP1, NR3C1, PRR11, HENMT1, HOXC10, SPRY4, GINS2, PKMYT1, DQX1, MAGEA2, NXF3, C1orf216, ZFP36, EPDR1, VSTM2L, PROC, INAVA, ZNF695, OXER1, CD36, CCNB1, YJEFN3, DNASE1, MMRN2, MMRN1, SPOCD1, CCDC136, BFSP1, SEMA6A, C1QL4, UBE2C, ANKRD53, MUCL1, FTCD, IRF4, KATNAL2, CKMT2, SYBU, FAM240C, RND2, COMMD10, RCBTB2, SEC63, GPC1, PALMD, HMGCS1, IL13RA1, ADAMTS16, BRIP1, FUT4, CCK, CABYR, PRH1, AMY2B, NFKBIZ, LPAR1, CADPS2, PHLDB2, NDC1, EBF3, MCMDC2, SLC22A3, NXPH4, EIF2A, CHRM3, BEX5, PPARGC1A, EDN2, FOLR1, AMPD1, RNF130, PTPRH, FADS2, STX6, COL8A2, VTCN1, SRPX2, C10orf90, PIGR, GLYATL1, RRM2, KBTBD11, CST6, G6PD, ARHGEF2, MYB, ZNF750, KIF2C, POU2AF1, REEP2, KIF4A, EZH2, BRINP1, ZNF135, THBS2, COL11A2, EPRS1, NUDT12, ADGRD1, SCN9A, MYH11, PRRT3, ABI3BP, GABBR1, FAM47E, ADCK5, GTSE1, C1QTNF6, KCTD8, PCDHGB6, MEDAG, CDK1, CGB7, AUNIP, LTBP2, CAMP, CACNG4, BHMT2, AOC3, TNNT3, ALDH2, RNF112, GABRP, SCN2A, CTDSPL, CAD, SCGB2A2, MAN1A1, DEGS2, NDC80, ODAM, SLC39A8, FAR2, MSLN, ELF4, ABCC3, KRT6B, APBB3, B4GALNT3, FBXO9, ADGRG2, PCDHGB2, IGSF10, MND1, RAB3B, PCDHA6, TESC, SULT1C3, LEFTY2, GJA3, GABRD, TXK, TFF3, KRT9, HOXC13, SPTLC2, NDE1, BMP7, KLK11, SRPRA, ENTPD2, NRG4, LPL, KCNAB1, CDT1, SLC26A9, HOXA7, SH3BGRL2, ANO4, TICRR, STOX2, FXYD5, SRD5A2, SOX6, FGF11, CAPN13, TENT5A, SMIM45, GPRIN1, ZCCHC2, SATB1, STX1A, RBP5, PODNL1, ORC6, ESYT3, GDF15, CHD1L, DOCK9, ADGRL2, HJURP, YBX3, SRD5A3, ELOVL6, ZNF69, NDNF, UGT3A1, BPIFB2, DRC9, COBL, HPDL, GATM, LONRF3, CCNG1, TAT, TNFSF14, TRIM54, PLIN1, FBXO32, CCPG1, TENT5C, BCHE, PCGF5, SLITRK5, ZFP57, CTPS1, GLYATL2, ELF5, EN2, NOSTRIN, CFAP91, GALNT14, TNXB, MSI1, SERPINB7, AQP5, RBP4, RCAN2, KRT19, CYSTM1, UNC13A, CABP7, CEMIP, GATA2, FOXD4, FOXP2, PTMA, UBE2T, PIR, MMP9, SGO1, CCDC137, TAFA3, AURKB, FBXO2, MMP13, SLC10A4, MTCH2, CXXC4, NLN, PAIP2B, MAOA, BTG2, IGSF21, ANO5, PCSK4, SANBR, CHGB, AQP7, C16orf54, RNLS, POU2AF2, COL12A1, TRIP13, KLK5, CEP41, NCS1, TONSL, MROH6, ST3GAL6, CDR2L, GAREM2, DMTN, CLIC6, TM7SF2, ATP8A2, SQLE, NEK2, TNFSF4, OBP2B, LOXL3, TMC1, DDIT4, NIBAN1, ADAMDEC1, USP44, MOV10L1, SYT12, LYPD1, MPP3, CRYAB, EBF4, PPP2R2C, BRICD5, CLCA2, TSEN54, FGG, PDHA1, PKP1, MROH8, KCNG1, PTTG1, CRISP2, ABHD10, WNT5A, ASIC4, TTL, ERP27, TIMCC, LYZ, HAGHL, FNDC3A, ARHGEF39, FBXL6, NECTIN1, BPIFA1, HRK, VPS54, CLDN11, GPR68, GLRB, CHI3L1, PPP1R36, DHRS7, ECHDC3, PRKACB, SLC25A37, BRSK1, LMOD1, MCHR1, PRRG3, CRACR2A, ACVR1C, DNAJC22, HTR2A, ASF1B, CREBL2, RAB36, SLC2A1, TMEM132A, CYTIP, EFNA3, CDH2, SLC1A4, LPAR3, ADGRG3, ABCA13, GPN3, MAP7D2, CCL3, ATG4A, NCAPH, RGS2, NLGN1, MTIF3, SLC15A1, PTGDS, RNASEH2A, F3, LONRF2, MEIS2, FAM13A, MDFI, SDK2, HPX, ATP5MF-PTCD1, C5orf46, ITIH5, CASQ2, CHAF1B, ADAD2, CRYBG3, GFRA3, SPP1, WSCD2, CCDC152, MAGEA3, PKN3, UNC5B, CBLN1, NR4A3, EN1, ADGRB1, BRINP3, NDRG2, ARHGAP20, MYO3B, NMNAT3, SOCS3, FAM149A, KLF15, OGFRL1, HOXD11, NR3C2, STK39, EFNB3, WSCD1, CSPG5, ABRACL, BIRC7, KIF19, TBX1, AHNAK2, SERPINE2, ZFP69B, DMRTA1, STX11, CLSPN, RWDD4, RYR2, FGD1, NXPE4, BRI3BP, MAB21L1, GINS4, ETFDH, RNF180, IGSF9, GPR3, AHRR, AR, HORMAD1, FRMD4B, GLYAT, GPRASP1, APOC2, POP1, MPZ, LOXL2, TSPAN12, KCNAB3, TPX2, FIBIN, TIMM8A, TSLP, PIERCE2, CCL22, STATH, CCDC34, ADRA1A, SV2B, ACACB, KRT75, PDE3B, ENC1, C1orf115, CCNDBP1, EPOP, WWC1, ETV4, UBQLN4, FBXO10, TENM3, MR1, SSTR1, PRR19, GRIN2D, ENTPD3, ACSM5, F12, COQ8A, UNC13B, SLCO2A1, TARBP2, PDZD8, PLAAT3, ABCD2, RAD51AP1, KANK4, CNNM1, MLLT3, CDCA8, GNB4, C2CD2, FAM110A, FES, FOXC1, CEP85, HMGA2, PRR36, ABCA12, TSPAN6, IL6ST, TUBB8, SLC13A5, SPINDOC, GLRX2, TECPR1, RTN4R, HRH2, NES, GFUS, DYM, TMEM132B, ABCA8, NEIL3, HAMP, AASS, CD83, SVEP1, CCNA2, PLIN4, ZNF106, ARAP3, PLP2, CXCL1, TREX2, CELF5, SYTL3, ADGRF4, LIPE, CANX, ITLN1, SACK1A, SLC26A6, YWHAZ, GJB5, KLK3, KIFC1, KLHL14, EDN3, RFX6, NKX6-1, POTEF, GRIP2, GAP43, SLC4A4, RAB15, BPIFA2, ABCC11, PRB3, FAM162B, LRRC19, KMO, SLC7A10, BMPR1B, VDR, SAMD13, RRP15, VEGFD, IDI1, TLX2, EDRF1, HOXA5, COLGALT1, NKAIN4, SYDE1, PLCD4, MBOAT2, TBX22, BPIFB1, IQGAP3, UPK1A, TNFSF13, ANXA8L1, TUBA1C, APEX2, DNAJC3, CTSC, UHRF1, TMEM52, CDC20, PLXNB1, LMNB2, MKX, PDE11A, SCN7A, CCND1, TDRD1, LGR5, CEP15, TEF, RIMS2, ZDHHC15, EFS, PASD1, SIX1, CDK19, FOXM1, COL2A1, LEF1, WDHD1, C1QTNF3, H4C5, SARDH, CHST9, MGLL, ATP6V0A4, INTS7, LOX, MTHFD1L, FOCAD, MS4A14, HHIPL1, NWD2, GLRX, AQP12B, EPHA6, GLB1L2, LRRC75B, ALDH4A1, INHBB, COXFA4L2, SPX, PTGDR2, ZNF90, TSPAN2, ALDH1A1, OPLAH, LINGO1, CFAP251, SPARCL1, GCGR, SLC25A23, FAM171B, CDC7, IL15RA, TGFBR3L, ALOX15B, BSPRY, BHLHA15, SH3BP5, SACS, ZDHHC2, FRMPD1, CDH18, PLEKHS1, GPX3, DNAI1, SEMA3E, TMEM97, TNFRSF11A, FCN3, TMEM86A, TUSC3, ZNF544, ITIH6, CRTAC1, KRT81, SLC6A17, PLLP, SLC6A11, KNOP1, E2F1, ONECUT2, TYMS, NDP, TPT1, EGLN3, CCN4, CA9, DMRTC2, ELL2, POSTN, ADHFE1, GUCY1A1, SLURP1, EIF4E3, XDH, IGFBP3, SLC31A1, BGN, AMY1B, RAVER2, PER1, SMC1B, PPFIA3, COL1A1, TEX22, MTMR10, BARX1, AARD, SMPD3, PPFIA4, COL7A1, MPZL1, MCTP2, ZNF233, CD55, SLC2A9, TOP1MT, FAM171A2, ARHGEF33, SOX12, RAB3IP, PDE4B, SCGB1D2, TCERG1L, KLHL35, RNF150, TMEM245, FANCA, EPB41L1, S1PR3, SMR3B, GIPR, CACNB3, SLC19A3, DISP3, PRLR, HAPLN4, SCUBE3, WFDC3, MAB21L4, CHRDL1, TLCD4, DSG1, SFN, CTNNAL1, NUDT4, KLK12, IRX4, SLC31A2, EYA4, TP53, FOXA1, MTBP, CDHR1, LRP1B, ETV1, CLDN9, BZW2, MMP14, BUB1, ELANE, PKHD1L1, OAF, C4BPB, SLC12A2, EMILIN1, KAT2B, FOS, HEPACAM2, CCDC78, C2orf72, SLC7A4, CUL7, TFCP2L1, CST2, NETO1, LIPJ, PLN, MEX3A, UCN2, ABCA10, DACT3, FST, ERBB2, TMEM132C, ZBTB7C, GPC2, SLC9A5, SLCO4A1, PRSS1, RXRG, FBN2, PAK3, GJB3, MAML3, ADARB1, UNC5A, ALDH1L2, COL8A1, AGMAT, SHMT2, ACAT1, KCTD14, STON1-GTF2A1L, RUNX3, PLA2G4E, SEL1L3, BBOX1, NEURL3, CST5, SCG2, MINDY1, NKPD1, CALCOCO1, NDST3, P2RY2, CPEB3, ACKR1, MYZAP, SGCG, LYVE1, PIK3R2, P2RY6, PLXNB2, NCCRP1, CHRDL2, CD109, BCKDK, XXYLT1, ASCL3, ASB5, MS4A15, ARL4D, SERHL2, PLOD3, LGALS12, SKA1, TNFRSF12A, RAB26, MISP, SACK1F, CNIH3, PCDH12, GFAP, CAVIN2, KIF14, KIF18A, ETNPPL, MEIKIN, MFAP2, CRYBG2, FCAMR, FOLH1, BNC1, NETO2, RIPOR2, TRIM36, SPARC, PAQR6, ERF, SCARA5, EEF1AKMT4, SHC1, GIPC2, TMEM63C, CENPE, CENPL, CYP4Z1, SLC1A2, PLEKHN1, NCAPG, ZNF737, WDR12, TNC, FUT6, VWA5B1, MTHFD2, CARD14, CLIC5, DMBT1, GP1BB, CES1, ME3, CCNF, CASP14, PDE4A, PUF60, GSDMC, MYBL2, TTYH1, CXCL12, ALAS1, PHLDA1, TMSB15B, LGALS7, ZNG1E, ETNK2, CFAP144, PRSS27, DUSP6, CDC6, DSG3, TINCR, MTCL1, HAAO, ZNF57, CCDC33, GMDS, SCX, TMED3, CACNA1B, HOXD13, PMP2, NECAB1, SP100, ATL1, RBM24, SLC4A3, MUC7, EDIL3, TRIB3, TLN2, IL1B, HGH1, ZC3H7A, ATAT1, LMTK1, NUSAP1, ZNF623, CKAP2, CCDC69, PIWIL4, BMX, TTC7B, FGF10, FZD2, SPC24, WNT7B, MATN3, MSMO1, ST7, SCN4A, KIF20A, APOC1, BCL2L2, SLC25A48, EMILIN3, HECTD3, KCNS3, RUNDC3A, LRFN5, SLC44A5, CREG2, C21orf58, PGM5, CBX2, PTPRN, STMN1, CCL4, ATP1A2, LPAR2, CBX8, GPR173, GALNT16, CH25H, VWDE, HMMR, PRODH, ADGRA1, TUNAR, SMR3A, ASB2, POLQ, EPGN, CTTNBP2, RGCC, FABP4, SLC5A7, C2CD4B, KLHL33, IYD, CA6, CDH11, DCAF11

Column: 12967_2021_3204_MOESM1_ESM.xlsx-Table_S_DEGs-Gene_symbol
Caption: Based on |log2 FC|> **1**  Additional file 1: Table S1. The 1970 DEGs in IMPA and adjacent normal controls
Genes (1956): NUF2, KRT1, MS4A14, PKDCC, WNK4, POC1A, PKMYT1, RNLS, ARID3C, TAT, IL19, BSPRY, PSRC1, RUNDC3A, TMEM72, GPR68, LYPD3, MMP11, HOXD9, NECAB1, RXRG, NUDT4, SLITRK6, CFAP73, SYTL3, CPNE6, ZC3H7A, DDIT4L, SIM2, JUNB, FAM227A, CACNG4, ARL11, ACBD7, SHISA4, E2F1, FLVCR2, COL28A1, RWDD4, ZNF90, EFS, SLC4A3, LIG1, TRIM54, PANK1, NKX6-1, CARD10, OGFRL1, TP53I11, CBLN1, MBOAT2, PGCKA1, MARCKSL1, TSPAN6, DYM, EFR3B, LVRN, CCN4, ABHD11, PC, PENK, SLC45A3, SYT12, HOXC4, ABHD10, FGG, MYOM3, SRD5A1, CXXC4, KIF23, LGALS7B, GFAP, PLPBP, TUBB8, GFRA3, SOX17, ME3, XXYLT1, CFAP144, HHIPL1, CIDEC, NKD1, AR, EN1, PLXNB1, TMEM132C, SEC63, C1orf115, HRK, WFDC3, RNF128, STRA6, LAMC2, LPL, GATA2, CDK19, CCNA2, STAC2, BRI3BP, PROC, GRAMD2A, ABLIM1, MTBP, SLC44A4, NEK2, APLN, E2F2, ATP2B2, RCAN2, TNFRSF19, CNTNAP2, NEFH, ARHGAP20, NGEF, ARVCF, CD36, LIFR, ACVRL1, ANKRD13B, HPX, USP5, CA3, SDK2, CLIC5, C11orf96, GLMP, ARPC5, EZH2, GRP, IVL, CEP85L, KLK4, ZNF57, PITX1, CSTA, INAVA, SPARC, CSRNP3, MKX, AMPH, ZG16B, FADS2, COL13A1, SPINDOC, RERG, FAXC, ADARB2, DPYD, FXYD4, SLC5A5, TREX2, MYOM1, CHRM3, TROAP, RPGRIP1L, KIF18A, SEMA3G, AQP12B, SMPD3, KPNA2, SEPTIN3, TMCO5A, LY6D, MTMR11, EFNB3, CHGB, EDIL3, KLK12, HR, NLN, TM7SF2, SH3BP5, DEPDC7, EDN2, PSORS1C2, GPR19, DONSON, LPAR1, AGR2, TESC, TMCO6, RNF183, NR3C2, SLC25A48, TRAK1, DSG1, FES, NUAK2, TNFSF13, KLK15, CDH13, IGDCC3, IL15RA, NDFIP1, PCK1, PTMA, CARD14, SKA3, RMI2, PGR, DMRTC2, PGK1, HRH2, FAM162B, EPHB3, FBXL2, NDST3, GPRIN1, MCM4, SLITRK5, GPATCH2, TACC2, GPC1, CXCL13, SHMT1, UBA5, ZNF106, DNASE1L2, ADAMDEC1, CFAP251, SLC15A2, HAGHL, ZNF623, GDF15, CAPN13, FER1L5, LMX1B, SNAI2, FOXQ1, MDFI, KCNAB1, SEPTIN5, ZNF98, VTCN1, SLC13A2, PRKN, GCGR, HS3ST6, PODNL1, AP4M1, ASB2, FAM3B, CCPG1, ABRACL, IDI1, KLHL35, CH25H, RSPO3, PRLR, AURKB, PKN3, TTYH1, GTPBP4, SCGB1A1, ZNF750, TBX22, CSMD2, FKBP10, TTC7B, ORC6, CHST9, DNAI1, ANO5, IGSF10, TTLL4, CXCL1, RRP15, DUSP6, BNC1, DMBT1, TUSC3, ITPRID2, DDIT4, CADPS2, EGR1, TNFRSF12A, ANXA8L1, COL11A2, RGCC, KBTBD11, SOX11, HS3ST3B1, ATP5MF-PTCD1, SIX1, TMEM63C, BST2, ELANE, GAREM2, C1QTNF1, CENPA, BRINP3, CACNB3, MFSD2A, RORB, ATP1A2, SRPRA, RTN4R, PDE4A, ZNF726, CALCOCO1, UHRF1, SYNDIG1, LEP, CCNB1, LCT, ZAR1, SLC44A5, ENO2, NR4A3, ZNF793, BPIFB3, ERBB2, CLDN9, HS6ST2, PABPC4L, KIFC1, FCN3, HGH1, LY6E, GINS1, EYA4, PLK1, CCDC169, ABCC11, IGSF21, PCDHGB2, FAXDC2, TIMCC, DUSP26, PRR15, TFAP2B, BAMBI, UBE2T, MPV17L, CFAP96, DNAJC22, SLC1A2, CSRNP1, BIRC3, TTK, ENPP4, COL21A1, ARG2, ERICH3, FBXO2, INPP5D, H4C5, ZNF233, CENPF, CCDC69, TLR6, FNDC5, HMMR, MGLL, CDH18, CLIC6, ALDH3B2, CDKN2A, C6, RAMP1, CNTN5, PHF21B, ADGRV1, GJA3, SLC16A14, PTCH2, ATG4A, VWDE, HOXD13, EHF, NCAPG, MFSD6L, FAR2, BEX5, ACADL, MKNK2, DEPTOR, NXPE2, SCML2, LINGO1, CEP85, EHMT2, CPT1A, REEP6, SMR3B, AHRR, CCN6, PABPC1, NXPE1, SLC2A4, SCN2A, PTGDR2, B4GALNT4, SLC7A8, ANGPT1, NETO2, PLPP5, FHAD1, LNX1, PLCD4, DRC10, RHPN1, ELL2, PAX9, HOXA5, CUX2, VCAN, SAPCD2, TMEM79, DIPK1C, COL11A1, DDA1, UGT2B15, RNF130, RAB3IP, SLC26A6, FAHD2A, SP100, DLX1, AOC3, C5orf46, TFPI2, PDGFRA, SEC23B, WSCD2, WNT7B, TEF, HMGB3, SLC5A7, MLXIPL, SLC22A3, IYD, MTUS2, SLC2A9, RASD1, CXCL3, NCS1, RILPL2, CHPT1, SIGLEC12, PCDHA6, FUT8, SPEF1, SPATS2L, GPSM2, XK, CYP4Z1, ACAT1, LMOD3, ALDH3A2, DLGAP5, KL, BMX, VWF, NMNAT3, KCNG1, ADGRL2, SYDE1, ZNF536, FGF11, ITGA10, TGFBR3, SRD5A3, NDRG1, PAPSS2, COX6A2, ADAMTS18, SIK2, SLC52A2, RIPPLY3, FAM111B, IL22RA1, MMP14, GATM, PHLPP1, ITIH5, CFI, BGN, ESR2, CLEC5A, TSPAN18, MYZAP, SANBR, FKBP7, PRR4, WDR72, APOC2, HOXD10, MCM2, ZNF681, TPD52L1, AARD, COL8A2, GPR3, CDC7, HOXC9, CCDC150, MUC15, PLP2, MSLN, MTHFD1L, CACNA1B, FDCSP, HSD11B2, RIBC2, GJB5, COL2A1, ECHDC3, F7, HFM1, CSPG5, FOXA1, CCNF, SPDYE3, CDK1, CENPE, MAOB, CCNDBP1, NDC80, IGSF9, NUCB2, FGD1, ABI3BP, HORMAD1, ACVR1C, STX6, HAPLN4, PACC1, SERPINB1, MEAK7, TMEM52, CEMIP, STX1A, PPP1R36, TECPR1, EDN3, PLIN4, RXFP3, SMC1B, TENM3, PI16, RAB36, DIAPH2, GLYATL2, CDC6, NOAZFP, MYBL2, RRM2, ETV1, NKAPL, BRSK1, LRFN5, FZD8, PIK3AP1, SERHL2, RBP5, MTHFD2, MTMR10, PKIB, ADIPOQ, NR1D2, FAM3D, SLIT2, FAM107A, ATF4, CCNE1, CST6, PHLDB2, CAD, NUSAP1, HOXC10, TSNAXIP1, F3, CCL22, CASQ2, MAN2A2, RORC, B3GNT8, ADGRG3, SP6, LYVE1, TMEM132B, G6PD, HOXA7, COL8A1, REEP2, SLC25A34, FUT4, ATP1A1, EIF2B3, SLC35G1, CA6, KRT16, SECISBP2L, NEURL3, ACADS, NFKBIZ, FGL1, CSTB, ZNF395, NT5C2, ENC1, IL1B, ADORA1, FBXL6, CEP55, PRB2, HTN1, FGFR3, STX11, BPIFA1, FADS1, RPH3A, SLURP1, PDE2A, SERPINA5, PPM1L, TUNAR, SCRIB, PCLAF, TNFRSF11A, BFSP1, MRAP, DLX4, PSD3, PDE7B, PDK4, FCGR3B, HJURP, CKAP2, RAP1GAP, CARD9, COL23A1, ACAN, TMEM86A, RIPOR2, PGPEP1, GNPTAB, NES, P4HA1, MSRA, KANK4, OTOF, CD5, MAGEA3, DRC9, ARHGEF33, ERCC6L, KCND1, LMTK1, MEDAG, CCDC60, ANLN, GALNT16, PRSS1, FXYD2, CUL7, NDRG2, OLFML3, ATG9B, DENND3, TCEAL6, IL11, SLCO1A2, TMEM150C, RAB15, AURKA, SLC9A1, HOMER2, NDP, BLM, RERGL, CCL21, ITIH6, ANXA4, GPX3, EXT1, TSPAN2, ZCCHC2, ANKRD44, ADGRA1, CTSC, NAGS, NXPE4, CTPS1, LGALS7, BHMT2, VSTM2L, KIF24, RUNX3, NR3C1, DLX6, UGT2B10, FOLR1, NKAIN3, MEIKIN, ARL9, SERPINB7, JPT1, CBX7, EPB41L1, ACSM5, STON1-GTF2A1L, GPD1, BMP7, HAAO, MSI1, SAMD1, CFTR, KCTD14, CLU, SPTLC2, SCN9A, APP, SLC2A10, NR4A2, CST5, EPOP, STK33, LEF1, MTARC1, SLC39A8, PIERCE2, ESYT3, CEP15, KIF20A, ATAT1, MCFD2, FGL2, PLCB1, JPH4, SULT2B1, STXBP6, IL13RA1, NOS1, HAMP, AJUBA, TNXB, IGBP1, PAK3, PCDHGB6, TMPRSS2, CLDN18, PDE11A, PKHD1L1, SERPINA1, MCOLN3, GPR173, REPS2, SEL1L3, FMO5, ACSS2, RNF180, TYMS, TSLP, COL12A1, PLIN5, STATH, IL6ST, DCAF11, CYSTM1, PCSK9, TLX2, ZNF365, SYPL2, NR4A1, GJB3, GRM4, SUSD2, KIF3C, APIP, ZBTB7C, MIA2, MT1A, CD1A, TCERG1L, WDR31, PCGF5, BRIP1, MPZ, PLEKHS1, PCSK4, ZNF250, NETO1, ZFP36, ZNF544, MAGEA6, CCDC78, EFNA4, ZFP69B, C1QTNF3, FAM124A, RNF112, GPAM, MTCH2, DSG3, TIMM8A, LTBP1, MFAP2, NKPD1, SQLE, GPRC5B, ENTPD3, OBSCN, GLRX, LPAR3, TSPAN12, SLC20A2, SACS, FSCN1, TK1, GDPD5, NDE1, RTN3, HMGA2, FAAP24, HTN3, CFAP263, USP6, KIF5C, PRR11, TREM2, TCEAL7, GPX2, MANEAL, PKP1, EBF4, RGS20, ALDH18A1, PIK3R2, ABCC6, MAD2L1, DCD, HAPLN1, FAM149A, UBE2C, MACROH2A2, SLC7A4, NUBPL, CDT1, CDKN3, FANCE, PCGF2, RRAGD, VWA5B1, CHST3, ARHGEF39, YJEFN3, DLX5, GPR146, PRRT3, COL10A1, TAC1, RPP25, SNTB1, MATN3, EIF4B, PPEF1, SOX12, CGNL1, JAM2, CLCN3, RCBTB2, PKHD1, COMP, CAMP, GTSE1, SLCO4C1, PTGS1, EPRS1, EBF3, TMEM132A, FCN1, SCG2, TMX4, ANAPC16, ZDHHC11B, DNAH11, GRIP2, FIGN, ABCC3, ALDH2, GM2A, CHD1L, SH3BGRL2, MSMO1, TMC1, HENMT1, ABCA4, F12, TIPE2, KIF4A, C10orf90, ATP6V1C2, CCNG1, BTG2, C1QL4, EPDR1, GMDS, WDR12, DHRS7, NIPSNAP2, PMEPA1, FHL1, FAM13A, IL6, CTNNAL1, PREX2, WWC1, ACACB, GP1BB, AASS, SLCO4A1, PLXDC2, RSRP1, CTTNBP2, DOCK9, CHCHD10, FUT3, PLIN1, ADGRG2, S1PR3, KBTBD12, SPARCL1, CLIC3, TNFAIP2, GIPR, TSHZ2, TGFBR3L, CYP2J2, DMRTA1, MND1, LGR5, SCN7A, HOXC11, RCC1, PGM5, ORM2, MYO3B, COQ8A, FXYD6, COG3, PTPRZ1, LONRF2, RNASE8, PIK3C2G, SULF1, OLFM2, MROH6, KIRREL2, CABP1, LGR6, LPA, TNNT3, TRIP13, ANK2, PXDN, LRRC2, MCHR1, SACK1D, NDST2, CXCL12, BARX2, MUC7, UPK1A, FNDC3A, PLLP, P2RX2, TOP1MT, NLGN1, SACK1F, TAB2, PDE4B, PADI3, F2R, CES1, PTPRH, KIF19, SLC23A1, B3GAT1, KATNAL2, RRP1, CACNA1C, CD44, FOXM1, DUSP4, TLCD4, TFF3, ACOT7, SLC9A4, SGO1, SLC16A1, COL5A1, KYNU, C1QL1, ALDH1L1, ASPG, SALL3, SIX2, DDC, RHCG, BUB1B, ZYG11A, SEMA3F, NXF3, SFN, HOXC13, TOP2A, LMOD1, BHLHE22, MST1R, NOSTRIN, MROH8, BYSL, ASCL3, POTEF, CYP4F8, SLC10A4, NDC1, LRRC75B, SCGB1D2, GLRX2, IRX4, FOCAD, CIDEA, TNNI1, SFXN2, UBQLN4, SERPINH1, HOXC6, GLRB, ANTXR2, MYH11, ADGRE5, SYCP2, ETFDH, MR1, ADIRF, OTUD7A, CST1, NRIP2, TRARG1, ZNF135, MEX3A, MT3, HTR2A, SLC52A1, DMTN, EFHD1, GLI2, GNE, PASD1, CCDC28A, ANGPTL1, PRELID3A, COXFA4L2, C1QTNF6, CBX8, THBS2, GNA14, POLQ, VAV3, LRP1B, GPRASP1, EGF, C4BPB, KLF9, ADGRD1, CDR2L, PDCD4, CALML3, PLOD3, TEX22, CDCA3, TPX2, IQANK1, GUCY1A1, MACO1, OGDHL, ADAD2, PALMD, MOV10L1, KLF4, ANO8, SLC39A4, PLCH1, RASSF5, GCNT3, DEPDC1, EDNRB, SLC24A2, APBB3, COLGALT1, FOLH1, AQP5, VPS54, PFKP, LONRF3, CDCA8, MISP, GPN3, DNER, DUSP1, DNAH7, TMT1A, ACTL8, JUN, TMED3, CSAG3, SULT1A2, CKMT2, SPIRE2, PPFIA3, RTEL1, ELFN1, MTARC2, CGB7, ATP6V0A4, LRRC56, DMD, PRSS33, CRACR2A, MMP9, KCNJ15, COL27A1, RAPGEF3, HSF2BP, SATB1, GKAP1, PIR, DACH1, RNF150, TNFSF14, CDCA5, CST2, DQX1, CTDSPL, VEGFD, CDC25B, CRTAC1, SPX, IGFL2, RAB9B, CCDC152, CAPN9, FUT6, GOLT1A, MAML3, ITGA3, PRR27, XPO5, PRODH, GOLM1, BUB1, HILPDA, KLK5, NKAIN4, KIAA1549L, CLDN10, CD109, PER3, TXNDC5, CYP27B1, GRIN2D, GRAMD1C, FIGNL2, MUC1, RAC3, SCGB2A2, LRRTM1, C1QTNF9, IL17RE, ADCK5, EEF1AKMT4, GSTA2, DENND6B, FOXC1, TENT5A, TFCP2L1, CFD, ATL1, SLC37A2, SLC12A2, ETNK2, FABP6, PRXL2B, ZWINT, CEACAM1, CERS1, ZNF69, CCK, ZNG1E, EPYC, DAGLA, ADAMTS14, GABBR1, EGLN3, USP44, PTGDS, C14orf180, BPIFB1, FAM171A2, POP1, C11orf16, SMIM24, ABCA9, PRB3, SLC35F2, SLC15A1, FN1, FXYD5, GP2, CHRDL2, FBXO32, EIF2A, FCGR1A, TRIM6, FURIN, ZNF497, SORCS1, FRMPD1, SLC9A5, OPLAH, GINS4, SLC31A1, ADAMTSL5, ASPM, LBP, UNC5B, SCN4A, APOLD1, TXK, ETV4, PLEKHH1, PSORS1C1, ZDHHC2, ERN1, CFAP74, TPT1, MINAR1, ST7, PRSS27, INTS6L, AP1S1, TDO2, HPDL, CILP2, SLC5A6, MTCL1, ARHGEF37, INHBB, KLK1, SPRY4, MYB, CCL3, COL5A2, LEFTY2, EEF1AKMT3, RBM24, PLEKHN1, ERF, CHRDL1, LYPD1, COL1A1, CCND1, PIGR, EMILIN3, ZNF737, IGFBP3, SLCO2A1, GREM2, AMH, MAB21L4, WSCD1, RALGDS, ST3GAL6, PMP2, HAS1, ISM1, ZNF396, PRB4, RARG, ANKRD30B, TXNIP, SMIM45, PRH2, HBA2, KLF15, PTTG1, CXCR2, CELSR3, ADGRF4, CLCNKA, CAPN8, PRKCH, COBLL1, SCARA5, ACSL3, PRB1, NRIP3, LRP2, PER1, ANO4, WDHD1, HES2, HEPACAM2, NXPH4, CYP39A1, LGALS12, TPBGL, SH3BP4, GALNT14, PIF1, WNT5A, KLHL14, MANSC1, APOC1, CD300LG, FRMD4B, FBXO10, SCX, KIF14, ADH1B, P2RY6, B4GALNT3, VDR, MMP10, TRIM46, SNORC, DNAJC3, LTBP2, GABRD, TRIB3, PLCXD2, SEMA6A, RSPO4, HOXD11, AMY1C, SORL1, TMEM213, CCDC33, RAB3B, BCHE, TIMP4, ALDH1A1, KRT6B, CCDC137, ESPN, MBNL3, PRUNE2, SLC31A2, ELOVL6, UCN2, CDC42EP3, PLAAT3, SMR3A, ELF5, ACKR1, TMEM245, DACT3, KRT78, GPNMB, PDHA1, CDHR1, LRRC19, GIPC2, RIMBP2, PAQR6, CLCN4, GLYATL1, KAT2B, TARBP2, CPA4, AQP7, CBX2, ACKR4, ADAMTS7, ETNPPL, PRKACB, CELF5, POU2AF1, SEC14L2, SV2B, AHNAK2, RBM20, P2RY2, ANGPT2, NECTIN1, KIF11, DEGS2, DNAAF11, BSND, FAM240C, PGAP4, LCAT, FOXD4, CEP41, ZNF492, COCH, ATP1B1, NQO1, BHLHA15, LIPJ, CCT3, AMY1A, OBP2B, EPGN, BRINP1, SLITRK3, MKI67, LYZ, PLA2R1, SPC24, CYP2W1, ABCA8, ANKRD33B, PCYT1B, GPR137C, TENT5C, MS4A15, GPR15, RAB4A, EPHA2, NUDT7, HMCN2, ADRA1A, IQGAP3, UGT2B11, IGDCC4, SRPX2, ITGA7, LDLRAD1, KIF26B, AGFG2, CDH2, ALOX15B, BBOX1, SPAG5, LY9, ALAS1, KRT14, MMP13, AOX1, BIRC7, BAX, SEC11C, TAFA3, AGMAT, ADRB1, SEMA3E, CCDC30, NEIL3, EIF4E3, HMGCS2, GSDMC, KRT75, APOF, CABP7, RNASEH2A, GGT1, SSC4D, ZNF827, FOXP2, SMG9, MAN1A1, DLX2, DYNLT2B, SYT9, C2orf72, CCDC3, LILRA4, UGT3A1, C2CD4B, CHI3L1, PTGER3, CSPG4, ABCA10, TLN2, VWA5B2, COX6B2, PIMREG, H6PD, ONECUT2, SLC38A1, HBEGF, CAT, DAB1, CSN1S1, MMRN1, IGSF1, KIAA0040, ALDH1L2, SMO, TRIM7, CHRNA5, ITGA11, HHIPL2, CD83, KIFC2, XRCC2, FBXO9, LRRC37A3, SRD5A2, RALYL, CANX, RBP4, AMPD1, HS6ST3, GNG7, FAM135B, PLN, SIX6, ZNF655, PLCB4, ARHGAP39, COL7A1, STMN1, PRR19, TP53, AMY2B, KRT86, HERPUD1, CLDN11, TSEN54, DNASE1, ANO1, STC2, CORO7-PAM16, SMCO4, TINCR, ADHFE1, KCNJ3, PDZD8, ZNF675, RGS2, CLSPN, BCKDK, ADGRB1, NAB2, CREBL2, BIRC5, UNC5A, FOS, MPO, RHOV, TBX1, GRIN2C, PARD6G, FABP7, RIMS2, NPHS1, FANCA, GNB4, MAOA, MUCL1, ZNF707, BOP1, KLHL33, SKA1, EPS8L1, KIF13B, S100A7, NRG4, PIWIL4, KRT6C, NIBAN1, CABYR, SOAT1, DISP3, EPHX2, ELF4, DOC2A, EPHB4, GINS2, FBN2, ATRNL1, SHC1, CNKSR2, MMRN2, CRYBG2, PNLDC1, CPEB3, CPSF6, KCNQ1, VSIG10L, BPIFB2, HOXA3, SOCS3, PLXDC1, GREM1, HBA1, TNC, RGS4, STIM1, SRC, CRYAB, KRT15, FRMD1, SLFN13, STOX2, PAIP2B, FZD2, RAD51AP1, LRG1, ADARB1, POU2AF2, C9orf50, RFX6, YBX3, SLC19A3, KMO, CCDC136, C17orf107, RUMY4, SLC22A10, GFUS, SPOCK1, RAB26, NDNF, ANTXR1, CDC25A, CADM2, GPR158, ENTPD2, BCL2L2, CCNB2, TMEM71, LRRC15, FIBIN, SMIM10L1, SLC6A17, DPYSL4, SHMT2, CFAP91, SLC1A4, TRAIP, ARAP3, TEDC2, CCL4, HECTD3, FSIP1, ABCA12, SERPINE2, SPP1, TUBA1C, EYA1, NUDT12, KCTD8, MXRA5, SOBP, SLC13A5, FAM110A, SCRG1, LOXL2, MAST4, KCNIP2, PDE1A, ACVR1B, ANKRD53, FST, CRABP2, SARDH, PITPNM3, UNC13B, ALDH9A1, EN2, SULT1E1, PGA4, TNS1, G0S2, RALGPS1, LOXL3, EDARADD, ZNF556, INPP5J, NCCRP1, LPAR2, DLX3, LIPE, NPW, CDH11, TRIM35, ATP2A3, HSD17B6, INTS7, GSDME, FNDC1, TMSB15B, PACS1, GABRG3, CD55, FAM110D, ZDHHC15, SACK1A, YWHAZ, CKAP2L, OAF, ENOX1, MIS18A, ABCA13, C2CD2, MLKL, COBL, FTCD, MINDY1, PCP4, CDCA4, GABRP, PPARGC1A, PINK1, EFNA3, MAP7D2, CAVIN2, LPO, TMEM52B, ASIC4, RASL11B, SCT, TCN1, C1orf216, CHAF1B, CDCA2, ADAMTS16, PPP2R2C, KLK3, PDE3B, LZTS3, SGCG, DHDDS, NCAPH, TICRR, UBE2J1, MRGPRE, WDR4, GLB1L2, SOX6, SLC26A9, PVALB, CCDC110, ATP8A2, TMEM97, BZW2, HBB, ENPP6, AMIGO1, LOX, GPC2, ARHGEF28, FOSB, DHCR7, CA4, SLC25A37, MLIP, OXER1, MELK, BMPR1B, CDC25C, XKR4, FCAMR, PRR36, RND2, EDRF1, PTPRN, MEIS2, AUNIP, C21orf58, PDE3A, PYCR3, KCNAB3, PCDH7, SMAD6, SYBU, PDE8B, PON2, ZFP57, ERBB4, LYPD6B, PKM, PCDH12, ASB5, DACT2, KREMEN1, CASP14, CCL28, SPOCD1, ALDH6A1, MCMDC2, SEC14L1, SPINK8, CENPL, ARL4D, B4GALNT2, SPCS3, RNF13, AMY1B, CNNM1, ARHGEF2, TBX4, FABP4, VGF, SBSN, UNC13A, TONSL, PAFAH1B3, CXCL2, MPZL1, KLK11, CLCA2, APEX2, KRT9, MCTP2, CDC20, GABARAPL1, CREG2, CYTIP, KIF2C, ENHO, KIF18B, RAET1L, MYOT, FASN, CNIH3, RAVER2, CENPU, ORC1, COL16A1, ODAM, PHLDA1, TNFRSF17, FAM171B, SLC44A2, DPP10, ASF1B, PFKFB4, FGF10, TRIM36, FGFR4, SLC25A23, MAGEA12, BARX1, TLL2, AMACR, CCDC8, SAMD13, PRAME, COL17A1, PUF60, EPHA6, C20orf144, BEND7, GAP43, SSTR1, USH1G, KCNS3, MAB21L1, MLLT3, SDC1, CCDC68, TDRD1, TNFSF4, PRRG3, MMP1, TMEM88, COMMD10, KCNA3, CACNB2, MYO16, APBA2, LXN, LMNB2, SULT1C3, GLYAT, PLA2G4E, DNASE2B, NWD2, AK4, ZNF695, A2ML1, KCTD15, ABCD2, PRPH, MAGEA2, KNOP1, TTL, ERP27, C16orf54, FOXO4, HOXC8, HPSE2, ABCA6, IRF4, MPP3, CLCNKB, ALDH4A1, MTIF3, BPIFA2, RCOR2, BRICD5, ITLN1, SCUBE3, RGN, MXI1, PRH1, TTC6, POSTN, DPP4, CA9, HDAC9, CRYBG3, XDH, CDC45, CERS6, RYR2, LRP8, CCDC34, SNX24, SERP1, HMGCS1, CKS2, ESPL1, JCHAIN, MLYCD, PLXNB2, LINGO2, ARHGEF19, NUDT1, DHCR24, NOTUM, H2BC7, STK39, ADORA2B, KRT19, SLC4A4, AADAT, EMP2, KRT81, SVEP1, ITPKB, EMILIN1, CTH, CRISP2, SIGLEC15, SLC7A10, ARHGAP40, MICU3, PPFIA4, SLC6A11, SLC2A1, FAM241A, ADCY9, MYRIP, BEND6, LRP4, BBOF1, CRHR1, FAM47E
